Paper: PMC9164027
Source: Rummagene, which extracts columns of genes from supplementary tables. Genes are given as human symbols even where the study used another organism, and not in the table's order.

Column: cimb-44-00123.nxml--Target
Caption: RELA target with 17 degrees, which was considered as a notable target against COVID-19 (**Table 4**)  The degree value of targets in the STB networksRELATNFCXCL8VEGFAPPARAPPARGCCR5HMOX1S1PR1NFE2L2ACEHDAC1ANPEPERN1GSRTLR9MMESIGMAR1ABCG2
Genes (19): ABCG2 ACE ANPEP CCR5 CXCL8 ERN1 GSR HDAC1 HMOX1 MME NFE2L2 PPARA PPARG RELA S1PR1 SIGMAR1 TLR9 TNF VEGFA
